Paper: PMC7476415
Source: Rummagene, which extracts columns of genes from supplementary tables. Genes are given as human symbols even where the study used another organism, and not in the table's order.

Column: MCS004994Won.nxml--Gene_symbol
Caption: The patient commenced FLAG (fludarabine, cytarabine, filgrastim) salvage chemotherapy (Montillo et al. **2**)  At relapse (bone marrow)DNMT3ANOTCH1TP53JAK3WT1FBXW7Karyotype46,X,t(X;10;2)(p11.4;p12;q31),del(9)(p?13p?21)[7]/47,idem,+20[4]/46,idem,?t(4;14)(q13;q21),t(12;22)(p12;q11.2)[7]/46,X,der(X)t(X;2)(p11.4;q31),der(1)t(1;2)(q21;p23),der(2)t(1;2)(q21;p23)t(2;10)(q31;p12),add(3)(p13),add(5)(q13),add(9)(q22),del(9)(p?13p?21),der(10)t(X;10)(p11.4;p12),-13,-13,+mar1,+mar2[3]
Genes (6): DNMT3A FBXW7 JAK3 NOTCH1 TP53 WT1
